Paper: PMC3762946
Source: Rummagene, which extracts columns of genes from supplementary tables. Genes are given as human symbols even where the study used another organism, and not in the table's order.

Column: v1.xml-TABLE_3-Gene_Symbol
Genes (23): TPRG1 KLK11 IGSF1 PACRG SUSD3 TFF1 ERICH3 SYT13 MAGED2 TTC36 PPM1K ASPN KLK12 DDX4 PKDCC IGFBP1 STC2 TFF3 CYP2A13 GREB1 NTNG1 MCCC2 CLGN
